Paper: PMC11303399
Source: Rummagene, which extracts columns of genes from supplementary tables. Genes are given as human symbols even where the study used another organism, and not in the table's order.

Column: 41398_2024_3044_MOESM1_ESM.pdf-0-BD_ATACSeq
Genes (28): ACTN1 ADGRF4 ANO5 AQP4 BCLAF1 CCNA1 CRYL1 CYP7B1 DEPP1 EDIL3 FAM174A G2E3 GABRG1 GRAMD2B LAMA3 LINGO2 MAN1A1 MAP3K8 ORAI3 PIWIL4 RET RGS4 SHF SLC39A8 SPATA18 SPIDR TRIM45 TSPAN13

Column: 41398_2024_3044_MOESM1_ESM.pdf-0-BD_GWAS
Genes (54): ADD3 BCL11B BTN2A1 BTN3A2 CACNA1C CACNB2 CUL4A DOCK2 FADS1 FADS2 GLT8D1 GNL3 H1-5 H2BC13 H2BC15 H2BC7 H4C13 INSYN2B ITIH1 ITIH3 ITIH4 KCNB1 MSRA MUSTN1 MYRF NEK4 NMB NT5DC2 OR2B2 OSBPL2 PACS1 PBRM1 PLEC RBPJL RPS6KA2 SFMBT1 SFTA2 SP4 SPCS1 SSBP2 STAB1 STIMATE STIMATE-MUSTN1 SUMO2 TLR9 TMEM258 TRANK1 TRIM26 TRIM31 UBTF WDR73 WFDC5 ZNF592 ZSCAN2

Column: 41398_2024_3044_MOESM1_ESM.pdf-0-BD_RNASeq
Genes (45): ALOX5AP C1QA C1QB C1orf162 C3AR1 CD163 CD300A CD53 CD74 CTSS CYBB CYTL1 EBI3 FCER1G FCGBP FCGR1A FCGR2A FCGR3A GPR65 HCLS1 HCST HLA-DMA HLA-DMB HPSE LCP1 LY86 MS4A4A MS4A6A MS4A7 MSR1 PLAC8 RNASE2 RNASE6 RNASET2 SCIN SCUBE1 SERPINA1 SIRPB2 SLA SPN TFEC TLR2 VAMP8 VENTX VSIG4

Column: 41398_2024_3044_MOESM1_ESM.pdf-0-BD_TWAS
Genes (51): ABCF3 ADD3 ALMS1 C15orf40 C4orf33 COG8 DCLK3 DOC2A EIF1AD FADS1 FASTKD1 FBXO10 FEN1 FURIN GLT8D1 GOSR1 HAPLN4 HTR6 ITPRIPL1 LRP8 LRRFIP2 MCHR1 MMD MSH3 NAT8 NDFIP2 NEK4 OLA1 OSBPL2 PACSIN2 PCDHA11 PCDHA12 PCDHA13 PCDHB10 PCDHB15 PCDHB5 PCDHB7 PDF PGAP3 PLEC PLEKHA8 PPP4R3A RIN1 SF3B1 SFMBT1 STIMATE TRANK1 XPNPEP3 ZNF197 ZNF445 ZSCAN2

Column: 41398_2024_3044_MOESM1_ESM.pdf-1-GRXCR1
Genes (40): ABCA4 AEBP2 AKAP7 BCL2 CCSER1 CDH18 CLVS1 CREM DPT EFNA5 EGFR EMB EPHA6 ESRRG FOXJ2 GCNT1 GRIN2B GRM1 HMGA2 KDM4C KLHL29 MEP1B NCR3LG1 NELL2 OCA2 OLFM3 OTOL1 PKN2 PRKD1 PRSS38 RFC3 SERTM1 SH3GL2 SLC30A10 SLC4A4 SYBU TSSK1B TTC6 WWC1 ZNF219

Column: 41398_2024_3044_MOESM1_ESM.pdf-1-FKBP2
Genes (56): ACTN3 ALAS1 ASB16 CADM2 CERS6 CFB CNTN5 EML1 FEN1 FURIN GRIN2A H2BC5 H3C11 H3C12 HAPLN4 HROB HTR6 INSYN1 LRRC57 MACROD1 MAD1L1 MARK2 MRPS33 MSH5 MUCL3 NT5C PACSIN2 PALM2AKAP2 PARP10 PCID2 PGBD1 PRKCB PRM2 RBMS3 RCOR2 SEC11A SPTBN2 STARD7 STARD9 STK4 SYNE1 TERF2 TMUB2 TOP6BL TRPT1 UBE2E3 VPS45 WSCD2 XPNPEP1 ZKSCAN4 ZKSCAN8 ZNF165 ZNF365 ZNF445 ZSCAN16 ZSCAN31

Column: 41398_2024_3044_MOESM1_ESM.pdf-1-TREM2
Genes (52): ABI3 ADRA2A AIF1 ALOX15B ARHGAP15 ARHGDIB ATP8B4 AZGP1 C1QC CBX4 CD33 CD84 CD86 CFI CLEC5A CLEC7A CMKLR1 CMTM7 CREB3L1 CTSC DACT3 GAPT GIMAP4 GJA1 GPR34 HLA-DPA1 IKZF3 IL13RA1 ITGB2 KCTD12 LAIR1 LHFPL2 LST1 MAOB MFNG PIK3AP1 PLB1 PLPP5 PTPN6 PTPRC RANBP17 SASH3 SIGLEC8 SIGLEC9 SLC1A5 SNX20 STEAP3 SYK TIPE2 TLR1 TLR5 TYROBP

Column: 41398_2024_3044_MOESM1_ESM.pdf-1-C1orf123
Genes (52): AGBL4 ANKRD40 ARFGAP3 ARHGAP24 ASPDH BLOC1S2 BLTP1 CCDC25 CCDC91 CDH13 CDHR1 CEP170 CHLSN CPD CPNE7 CUL9 CYP2R1 DDHD2 DRC4 EIF5 ERV3-1 GABRA6 GIGYF1 HMG20A IGFBP2 ITIH4 KCNN3 LAYN LIMK2 MRPS14 ORMDL3 PACS1 PCDHA2 PCDHB9 PLCB3 PRIM1 RABGAP1L RCBTB1 RWDD3 SLC25A17 SLC35E2B SPEF1 SYT4 TLCD4 TPP2 TPRKB TSPAN2 VPS4A VWA5B2 WIPF3 ZBTB7B ZMAT2

Column: 41398_2024_3044_MOESM1_ESM.pdf-2-TSPAN12
Genes (33): ADAMTS5 AK4 AMACR C4orf54 CBLN4 CCDC70 CDH12 CFHR4 COL11A1 CXCL3 CYYR1 DROSHA DUSP6 EXOSC9 GC GLS2 GPC6 HMGCLL1 IFI16 KATNAL2 MLIP MRO MYH7 POM121L12 PRDM14 RBM26 RCL1 SPINK2 SYT10 TOX TTPA UPP1 WDR49

Column: 41398_2024_3044_MOESM1_ESM.pdf-2-TRIM38
Genes (56): ADCY2 AGPAT1 ANK3 ATP6V1G2 BAG6 BMAL1 BTBD1 CD47 CDAN1 CILP2 CLCN2 CNIH2 CWF19L1 DDR1 GAL3ST3 GRINA GSDME H2AC16 H2BC17 H4C1 HDAC5 HLA-C KIF15 LSM2 MATN4 NCAM1 NDUFA13 NKAPL PCDHA2 PCDHA7 PCDHB9 PI3 PLCL1 PLEKHA2 PLEKHA8 PLEKHO1 PROZ PRRC2A RFTN2 RGS17 RIMS1 SEMG1 SEMG2 SH3RF2 SHANK2 SLC17A1 SLC4A1 TBC1D21 TMED6 TMEM108 VWA7 YWHAE ZNF318 ZNF501 ZSCAN12 ZSCAN26

Column: 41398_2024_3044_MOESM1_ESM.pdf-2-C10orf76
Genes (51): AARD ABCB6 ACTN2 ADRA1D ART3 ASB18 BTK C2CD2 CCR5 CD14 CDH24 CHP2 CLEC9A CP CPVL DOCK11 FCGR2C FIBCD1 FLCN GMPR IRF5 KIRREL2 KLHL6 KYNU LAPTM5 LAT2 LGI4 LRRC25 MC4R NTNG2 OPRM1 PARVG PEX11A PIK3CG PYCARD RBM47 RNASE3 S100A11 SAMHD1 SH3PXD2A SLAMF8 SLC7A7 SOSTDC1 SOX4 SPATA18 TBXAS1 TLR6 TLR7 TLR8 TMEM156 TTL

Column: 41398_2024_3044_MOESM1_ESM.pdf-2-DUS2L
Genes (54): ABCA8 ABCB8 ADK ALG8 B3GALT1 BPTF C15orf61 CACNA1B CCDC122 CCDC92 CNTN4 CWF19L1 DCC DIRAS1 DMXL2 DOP1B FAM53C GPR83 HSPD1 IFT57 IGHMBP2 INO80D KLHL32 LAMA5 MED24 METTL21A MTBP MYO19 MYO5C NDUFA2 NIP7 PAQR4 PEAK1 PLD6 PLEKHA2 PM20D1 POMZP3 PPP1R13B S100PBP SASH1 SLC12A9 SLC26A9 SNX19 SPIRE2 STUM SYNRG SYTL2 TEK TTLL1 VRK2 VSTM2L YBEY ZNF14 ZNF502

Column: 41398_2024_3044_MOESM1_ESM.pdf-3-LINC02428
Genes (36): ABI1 BZW2 C8orf58 CLVS2 COL8A1 EDEM3 FBXO33 FHOD3 GIN1 HNF4G HOPX HSF2 JADE1 JPT2 KCNB2 MAL2 MC4R MPPED2 MS4A18 MSRA NEFL NOVA1 NRG1 NRN1 PGM1 PTCHD4 RAB27B RAD23B SERPINI2 SH3BGRL2 SLC25A30 SLC9A9 SOSTDC1 SUB1 TRIM32 VSNL1

Column: 41398_2024_3044_MOESM1_ESM.pdf-3-DRD2
Genes (57): ACTR5 ATXN7L3 BABAM2 BLOC1S2 CHUK ECE2 EHMT2 ESCO2 FES GPSM3 HDGFL3 HLF IL2 IQCH JPT1 KCNN2 KIAA1143 KLC2 KMT2E LCAT LMAN2L MBTD1 MED24 NAB2 NBL1 PBK PC PCDHA1 PCDHA11 PCDHA13 PCDHA3 PCDHA4 PCDHA5 PCDHA8 PCDHA9 PCLO PHF7 PPP1R13B RNF5 RPRD2 SCLT1 SF3B1 SLC17A3 SLC22A7 SLC39A3 SYNRG TAOK2 TET2 TM6SF1 TMEM127 TRIM27 TRIP6 WFDC12 YIF1A YJEFN3 ZCCHC7 ZNF197

Column: 41398_2024_3044_MOESM1_ESM.pdf-3-CASP1
Genes (42): A2ML1 AP1G2 CCDC69 CCR1 COL1A1 COL21A1 CYBA CYFIP1 DOCK2 FOXJ1 GALR1 GNG7 HAVCR2 IGF2 LRMDA MGST2 MMP15 MOCOS MS4A4E NCKAP1L NID2 NXPH4 OTOS PDGFRA PLEKHA2 PTN RSKR SAPCD2 SDC3 SESN1 SIGLEC7 SLC14A1 SLC24A4 SMCO4 SQOR STOM TAL1 TASL TMEFF1 TMPRSS3 UST ZNF629

Column: 41398_2024_3044_MOESM1_ESM.pdf-3-PCDHA8
Genes (52): ANKRD27 ARHGAP22 ARMH4 B3GLCT BTBD1 CCDC88B CD40 CDAN1 CHRNB1 CPEB1 CPSF4 CSTF2T CTSS DDB2 DDTL DECR1 DENND2A DNAH7 DSE GASK1B HES6 HPCA LINGO1 LRRC23 NCK1 NSUN2 OSTM1 PCDHA7 PCDHA9 PCDHB16 PDGFRL PVRIG PXDNL PYROXD2 REPIN1 RNF111 SEC61A2 SLC25A27 SLC4A8 SPHKAP SPSB2 STAR STAT6 STAU1 STK24 STMP1 SYT16 TFB1M UBXN6 WSCD2 ZNF124 ZNF682

Column: 41398_2024_3044_MOESM1_ESM.pdf-4-LOC105369438
Genes (40): ASB7 ATP1B1 BRINP1 CBR3 CDH20 CNOT12 COL21A1 CRMP1 DENND3 DNAAF2 DNAJA2 EPHX4 FAXC FSCB FZD1 GHR IGSF9B INSL3 KCND2 KCNJ6 KITLG LRRC3B MANEA MAP10 MAST4 MEGF10 MORC3 MTFR1 PRDM7 PTP4A3 RAB15 SERPING1 ST8SIA1 STMN2 TBC1D30 TENM2 TPBG TRIM22 TUBB3 VAT1L

Column: 41398_2024_3044_MOESM1_ESM.pdf-4-CCDC87
Genes (56): ABT1 ACHE AGER ALOX5AP ANKRD40 BNC1 C4orf33 COG8 CTSF CUL9 DDN DDX52 EGFL8 FGF12 GABRA2 GNRH1 GOSR1 H3C3 H4C8 INO80E KCTD13 KLHL26 LRFN4 LRRC59 MACROD2 MRM2 NAA40 NDFIP2 NIP7 NRXN3 PCDHA10 PCDHA12 PCDHA6 PIPOX PKMYT1 PPP1R16B PRKD1 PSORS1C1 PTGIS REEP2 SHISA9 SLC12A4 THAP5 THOP1 TM6SF2 TMCO4 TMEM219 TPP2 TRIM39 TSPAN13 UTP18 VARS1 WIPF3 ZBTB7B ZKSCAN3 ZNF502

Column: 41398_2024_3044_MOESM1_ESM.pdf-4-NEU4
Genes (45): ADH1B ARL11 ARPC1B BMP2 BTN3A3 CD58 CHKB COL20A1 CSTA DISP1 FAM168A FAM177B FBN3 FERMT3 FGL2 FPR1 FXYD5 GALT HEBP2 HTR3A IL17RB IL17REL IL4R LGALS9 LY96 MMEL1 MT1H MYO7A NCF4 NHSL2 NUPR1 OGT PILRA PLEK PTPN18 RAB11FIP4 RHBDL3 SCIMP SCN7A SIGLEC10 SLC23A2 TMEM119 TRAK2 VWF WIPF3

Column: 41398_2024_3044_MOESM1_ESM.pdf-4-SLC9A3R2
Genes (55): AP4E1 ARHGAP1 BBS1 BMPER CD46 CERKL CETN3 CFAP300 CLIP2 CNKSR1 CNTLN COX6A1 CREB1 DNAJC10 EDEM2 EIF4EBP1 FKBP11 FLNC FRK GFOD2 GNL3 IDH3A KCNMB4 LAMTOR3 LIMK1 LRIT2 LRRC8C LSS MAP9 MAPK3 MCM3AP MCTP1 MIA3 MRPS33 MRPS7 MTRF1L NDUFS2 NRG2 OTOA PANK2 POLL POP5 RIMKLA RIT2 RNF141 RORB SH3RF1 SIKE1 SUMF2 TFB2M TMEM87B TOP3B TOP6BL VCL YWHAG

Column: 41398_2024_3044_MOESM1_ESM.pdf-5-TMEM161B
Genes (37): AP1G2 ARMH4 BTBD6 BTG3 CCN2 CDH2 COMMD8 CRPPA CSNK2A2IP CYFIP1 DGKB FNDC3B GABRA2 GNG2 H4C11 INPP4B IRAK1BP1 KLF9 LHFPL6 MPLKIP NRP2 PBX1 PCSK2 PLCXD3 PMFBP1 PNRC1 PTPRO RANBP3L RASGRP1 SPACA1 SPATC1L ST6GAL2 SUMF1 TARS1 TMEM38B YTHDC2 ZSWIM2

Column: 41398_2024_3044_MOESM1_ESM.pdf-5-CAMK2N2
Genes (56): ALK ALMS1 ALPK3 ASTL ATP11B ATP13A1 CDH8 CEBPZ CENPT CPD DCST1 DNAJB7 DPEP3 EDC4 EME1 ETV5 FAM131A FER1L5 FKBP14 GLYCTK GPR35 GSDMA GTF2H4 HAUS2 HLA-B HSPE1-MOB4 ILF3 MAPK1 MAPK3 MSH3 MTCL2 MTSS2 NUTF2 OTUB1 PDF PLCH1 PRPF3 PTDSS1 RBKS RGS7 RYR1 SLTM SNX8 SPINDOC TARS2 TAX1BP1 THRA TRIM39-RPP21 TSNAXIP1 TTBK2 UQCC5 VWA5B2 WDR82 XPNPEP3 ZNF311 ZNF660

Column: 41398_2024_3044_MOESM1_ESM.pdf-5-TP53INP2
Genes (44): ANO2 BCL2L13 C1orf87 CAPG CD37 CDH11 CDH15 CHPF COL11A1 CPXM1 CREB3L3 CTNNBIP1 CXADR DYRK2 EVI5L FGF17 FSCN1 GIMAP2 GPD1 GPR156 HLA-DPB1 HSF4 IGFBP2 IKZF1 ITGAM ITPRIPL2 KCNK13 LDLRAD4 MN1 NEBL NEIL1 PNRC1 PTAFR PYDC1 RASGRP4 SACK1F SLC25A30 SLC2A5 SOAT1 SPAG5 SPINT1 SYT6 ZC3H13 ZNF682

Column: 41398_2024_3044_MOESM1_ESM.pdf-5-MTG1
Genes (56): ADRA1B ARF3 ARHGEF4 ARMC7 BCHE BMP8A BMPR1B CEP126 CERS2 CSDE1 DDX27 DNAAF9 DPY19L2 FAHD2B FASTK GDA GLI4 GLYR1 GOPC GSTM2 HR IRF3 KCNJ4 LYSMD4 MAPDA MARVELD3 MIS12 MTUS1 NCEH1 NSUN6 PCDHB13 PEX7 PISD PRDM11 PRIMPOL PRKD2 PRKG1 PRTG PSMB4 RBM34 RHOA RRAS2 SAMD15 SCN9A SCRG1 SEMA4F SNX16 SPTBN5 SRR THOC7 TOMM22 TPH1 TSNAXIP1 UROS WASHC4 ZCCHC7

Column: 41398_2024_3044_MOESM1_ESM.pdf-6-GPM6A
Genes (38): ADAMTS3 ATOH1 ATP9A CABCOCO1 CAPS2 CCL28 CDH8 CPHXL CPNE8 CRABP2 CRB1 CTSH ERICH1 FAM177B GNA14 GRB10 IPO9 KCNJ9 KLF12 LYRM7 NECAB1 NKAIN3 NRXN3 NYNRIN PAM PDE5A RALYL RASA4B RNASET2 RPS29 RUNX1T1 SLC7A8 SMIM21 SMLR1 TBC1D9 TMEM215 USP44 VAMP4

Column: 41398_2024_3044_MOESM1_ESM.pdf-6-KCNS1
Genes (57): APOC3 ARFGAP3 ARMC7 C16orf86 CCDC188 CD40 COL10A1 DNPH1 EIF4G1 ETF1 FLRT1 GATAD2A GET4 GFOD2 GGT7 GHITM GMIP H1-1 HAPSTR1 HARS2 HPR HSPE1 KCNG2 LIMK2 MOB4 MRPS14 NRXN2 NT5DC1 NTM OLA1 PARD6A PBXIP1 PCDHAC1 PLCG1 PRKCA PRSS16 PSKH1 PSMB10 PSMD14 QKI RABGAP1L RANBP10 RBM4 SLC10A4 SNAP23 SPATS2L SUN1 SYT16 TFAP2B TTBK1 TUBB UQCRQ VPS4A XRCC3 ZKSCAN7 ZMYM1 ZNF35

Column: 41398_2024_3044_MOESM1_ESM.pdf-6-H1F0
Genes (36): ADAMTS7 ADGRE1 APOC1 ARHGAP10 ATP7B BTG1 CA8 CHRNA4 DAPP1 GDPD2 GIMAP5 GPR78 HINFP HTR1A IFNL4 IGFN1 IL10RA IL18 KRABD4 MRAS NECTIN1 NET1 NRROS PBXIP1 PIK3R5 PKP4 PLIN1 PNPLA3 PPIL6 PPM1K PYGL RASGRP1 RUNX1 SLC22A5 TNFRSF1B ZNF354C

Column: 41398_2024_3044_MOESM1_ESM.pdf-6-GIMAP2
Genes (53): ADAMTS20 AP3B1 ARL16 ATP6V0D1 CACNB3 CSE1L DCAKD DECR2 EARS2 ELOVL2 EPHA10 FARS2 GATAD2A GDF9 GRIA1 GSTM5 ICA1L ITGA3 JOSD1 KIF24 LYZ MADD MAN2B2 MED30 METTL21C MYCBPAP NAALAD2 NACAD NANS NIPAL1 NIPSNAP2 NKAIN1 NUP50 PCDHGA3 PNMT POMT2 PRADC1 PRIMA1 RGS17 RGS9BP RHEBL1 SGTB SH3RF3 SLCO4C1 STXBP6 TAF1B TDRD9 TMEM116 TRIM37 UBE2G2 VPS37A ZNF790 ZNF92

Column: 41398_2024_3044_MOESM1_ESM.pdf-7-CRPPA-AS1
Genes (43): ABRA AKNA ALS2CL ASNS ATP5PF BDNF CCNB1IP1 CCND2 CDS2 CHSY1 CHSY3 CTSO CWC15 EOMES EPM2A FILIP1 GABRB3 GALNT7 GDAP2 GIMD1 GPR135 HERC6 HOOK1 ITGB6 KCNV1 LMO7 MAPRE2 MCC MMP24OS NTPCR PHACTR1 PRR16 PTGR1 RNF138 SEMA6C SLC25A4 STAT4 SV2B TAGLN3 TNIP3 UBE2E1 WWOX ZCCHC2

Column: 41398_2024_3044_MOESM1_ESM.pdf-7-CENPA
Genes (56): ANKRD11 AP3B2 ARHGAP1 ASPDH BRMS1 BTBD2 BTN3A3 CARMIL2 CHST1 CLIC1 COX19 DAGLA DAND5 DCST2 DDHD2 DOC2A ENAH ENTREP1 GANC HARBI1 HARS1 IFRD2 IL21 INPP4B JADE1 KDM3B LYSMD3 MFHAS1 MSI1 NDUFS2 NOTCH4 NUDT1 PAQR4 PHACTR1 PPP1R14B PRRT1 PRTG PTPRB PTPRR RAB27B SLC12A9 SLC29A2 SLC6A1 SLC7A6 SNAP91 SNTB2 SRPK2 ST8SIA6 TENM4 TMX1 UTP4 WHR1 ZDHHC2 ZFYVE21 ZMYND11 ZPBP2

Column: 41398_2024_3044_MOESM1_ESM.pdf-7-CCBL1
Genes (41): ABCC5 ANKRD18B APOBEC3C AQP4 B4GALT2 C3 C4A CALU CNNM4 CRPPA CTC1 DSE EPHB2 FAM184B FPR3 HCRTR1 HR IGSF9 IL16 IQCJ-SCHIP1 LAMA3 LINGO3 MYCN NCF1 NKD1 NXPH3 OLFM2 P2RX1 PRKX PRPSAP1 RAC2 RNF19A SH3RF1 SLC11A1 SLCO2B1 SOX3 SPRING1 TAB2 TGFB2 TIGIT TSPAN18

Column: 41398_2024_3044_MOESM1_ESM.pdf-7-LRRC69
Genes (52): ABI3BP ACAP2 AKAP13 AP3B2 APOB ARHGAP19 BEST3 C14orf132 C8orf58 CCNT2 CLPTM1 CNGA3 COA7 DPYSL5 ELP3 EML1 FANCM GAB1 GABRA1 GMPPB GSTM3 HELB HSDL2 KIAA0825 KY LCMT2 LRRC61 MED8 MOXD1 NBEAL1 PCDH8 PDIA4 PIK3IP1 RGS12 RNASEH2B SACK1D SACK1H SCAMP1 SKA2 SMARCAL1 SNAP91 SPATA33 TECPR2 TRUB1 UBE2R2 UCHL3 VTA1 ZNF34 ZNF501 ZNF517 ZNF584 ZSCAN21

Column: 41398_2024_3044_MOESM1_ESM.pdf-8-ABCB5
Genes (35): AHNAK2 ANKRD6 ANKS1B C11orf97 CIDEA CLNK DENND10 DENND1B DKK3 EGF EPRS1 FAT3 FGF12 GCG GEM HACD4 HTR1E KCNK2 LRRTM1 MSANTD3 PABIR1 PCSK5 PDXK PLCL2 RAMP3 RFX8 SLITRK6 SPTLC2 SUSD4 SVIL TBK1 TRIO TSPYL5 VAC14 VIPR1

Column: 41398_2024_3044_MOESM1_ESM.pdf-8-TNNC1
Genes (57): ABCC3 ADGRV1 ADK AFF4 AGRP AJM1 AMBRA1 ASIC2 ATG13 C6orf15 CCDC25 CCS COX8A CSNK2B DNAJB9 DPEP2 ECT2L EEF1A2 EFL1 EMC10 FAF1 GLI1 GPR137 GSDMB HOMER2 HSPA9 HYAL2 KANSL3 KCNJ15 LRP8 LYRM9 MAP1LC3A MLH1 NDUFAF7 NHSL3 NOTO OR12D3 PBX2 PCDHB3 PMFBP1 PPARGC1A PRDM11 RNF185 RTN4RL1 S100PBP SLC25A17 SLC4A1AP SMG6 SRF TAF4 TCF12 TMCO6 TNR TOP1 VAC14 ZDHHC1 ZMAT2

Column: 41398_2024_3044_MOESM1_ESM.pdf-8-RP11-69H14_6
Genes (35): ACP3 ACSM5 ADORA3 ALYREF ANAPC16 ARHGEF6 B3GALT6 BTBD19 CKAP4 CLEC4E DNALI1 EXPH5 FLI1 FYB1 GMFG GPC4 GPR17 GRB10 HCK IQGAP3 KCNE3 KDR MAPK8IP1 MIDN NPHS1 OSBPL11 PLXDC2 PRR35 RGR RNF126 SHISA3 SRCIN1 STAB1 TNFRSF25 TSKU

Column: 41398_2024_3044_MOESM1_ESM.pdf-8-ZKSCAN2
Genes (53): ACSL6 ARNT CALU CARM1 CCDC32 CGREF1 CIB2 COG7 CYP7B1 DCUN1D2 DNAJB9 DSC1 ELOVL1 FAM86B1 FBXL17 FRAT2 GABRA2 GATB GDAP2 GLRA3 GPR85 KCTD21 KCTD6 KIF27 LARS1 MPHOSPH9 MYSM1 PEF1 PIGG PLEKHG5 RAB3IP RAD51C REEP2 RNF24 RPL8 RPL9 RPRD2 RPS3 SCRN2 SFXN5 SHB SLC29A3 SLC33A1 TFAM TRPT1 TSNARE1 VAMP4 VPS33B WTAP ZCCHC2 ZMYND12 ZNF362 ZNF471

Column: 41398_2024_3044_MOESM1_ESM.pdf-9-GPC6-AS2
Genes (46): ADGRL2 ANXA1 ATP13A5 BTBD3 CAMK1G CBLN2 CD109 CDH11 CLXN CMBL COL5A2 DACH1 DCLK1 FABP2 FGF5 FRMPD2 FUT9 GMNC GOLPH3L GPR180 GPR63 GRM7 HYKK IMMP2L LGMN LYZL2 MPZL1 MRAP2 NUP35 NXPH2 PDP2 PLAGL1 RAG2 SFTPD SHLD1 ST6GALNAC5 TANK TBCK TENM3 TENT5A UNC5D VSTM2A VWA5A WNT16 ZBTB7C ZDHHC17

Column: 41398_2024_3044_MOESM1_ESM.pdf-9-ORMDL3
Genes (57): ADAMTS19 ADRA2B ASPHD1 ATP6V0D1 BLTP1 BOLL BRD3 C2 C6orf136 CATSPER1 CATSPER3 CPEB2 CREB1 CSDE1 CZIB DSG3 ERBB2 GALNT14 GDPD3 GPR85 HS6ST3 HSPD1 IK INO80D KCNG1 KMT2D LEAP2 LETM2 MAGOH MMD MMEL1 MRPL15 MYCL NCOA6 PCDHB7 PIK3IP1 PRKAG1 PRKG1 RAB1B RBM26 SCRN1 SDC4 SF3B2 SHROOM1 SLC44A4 SLC7A6OS SNRNP200 ST8SIA5 SUGP1 SYT14 TET1 TLCD4-RWDD3 UGGT2 VPS39 WDR55 ZNF512 ZSCAN9

Column: 41398_2024_3044_MOESM1_ESM.pdf-9-CCDC26
Genes (45): ADPRH ANKRD22 ARHGAP18 ARPC4-TTLL3 BBOX1 BCAN BCL2 CD109 CD180 CIMAP3 COL9A1 CXCL16 GRM3 GSDME HAMP HLA-DOA ITGA2B JADE2 KCND3 LRRC46 MAP3K5 NREP OR7A5 PCARE PKD1L1 PLSCR4 RGS18 RHBDF2 RSAD1 RSPRY1 SCNN1G SMTNL2 SPDL1 SPRY4 SULT1B1 TADA3 TGM2 TLR3 TMEM216 TRIM22 TSR3 UBE2L6 WNT10A ZGLP1 ZNF212

Column: 41398_2024_3044_MOESM1_ESM.pdf-9-RMI2
Genes (51): ACTR10 ADAMTSL3 ADO ASCC3 BCL2L13 CASP7 CCDC137 CRELD2 DNAH1 DR1 DYNLT5 EME1 EPM2AIP1 GANAB GATC GPAM GPAT2 HORMAD1 KDELR2 KRABD5 LMOD1 LRRC19 METTL18 MKRN2 MUL1 NME1-NME2 OSBPL3 PGPEP1 PNKP POLR2A PPP1R14B PRKD1 PRKD3 PTPRN2 RAB3C RAP2B RASSF3 SLC10A4 SNCB SPON1 STMN4 SWT1 TCAP TM2D2 TMCC2 TMEM200A TRABD USP6NL VPS39 WDR7 ZDHHC6

Column: 41398_2024_3044_MOESM1_ESM.pdf-10-SHB
Genes (42): AGTPBP1 ANKRD45 APBA1 ARB2A ARHGDIB ASXL3 CCDC190 CD2 CRCP DNAH5 DOK5 GALNTL6 GTF2B GUCY1B1 IL26 IL6 INSM2 JCAD KIF2A LOXHD1 MAD2L1 MUC1 NCEH1 OLFM4 OTULINL OXR1 P4HA2 PAX6 PCDH20 PPFIBP1 PSPH RAP2B RIPK1 RORB SFRP2 SLC5A12 SPATA6L ST8SIA2 TCF12 TEK TUSC3 ZFPM2

Column: 41398_2024_3044_MOESM1_ESM.pdf-10-VIT
Genes (57): ADO ANP32E ARL6IP6 BORCS7 CAPN3 CDKN2C CNNM4 CPEB1 CPNE7 CYP2R1 DGKZ DPEP1 DSN1 EGR2 ERV3-1 FAM135B FANCA FGFR1 FNDC5 FOXN3 HDAC7 HPCA IRF3 JADE2 KIF1A KLF5 LPP LRRFIP2 LTA MCOLN1 METTL21A MYBPC2 NCAPH NPTX1 NRGN NRXN1 PAGR1 PCDHB10 PHOSPHO2-KLHL23 PLXNA4 PPM1A RAB19 RBFOX1 REV1 RND1 RTN4 SACK1D SLC27A5 SLF1 SORCS3 TLCD4 TMEM131 TMIGD1 TSNARE1 UFSP1 WAC ZNF322

Column: 41398_2024_3044_MOESM1_ESM.pdf-10-IRF8
Genes (42): ABCC4 ALS2CL ASRGL1 ATP12A BRD8 C11orf24 COL9A3 COLGALT1 CREBRF DCAF7 DRICH1 EPHB3 FAM107A FLRT1 FOXO6 GCSH GOLPH3L GPR84 H1-4 HMX1 HSPA6 HUS1 KCNMB1 LYVE1 MACROD1 MS4A14 MUC5B NME9 PLD6 PSD4 RAB3IP RSPO1 SCGB1D2 SH3BP5 SIRPD SLC1A7 TBC1D10A TC2N WDR93 ZBTB25 ZNF26 ZNF843

Column: 41398_2024_3044_MOESM1_ESM.pdf-10-STYXL1
Genes (47): A1CF ACACA ADAM9 AGBL3 ANAPC13 ARHGEF10 BBS10 BBS5 CDH12 CHRNA6 CHST1 CIMIP5 COG5 CYP4Z1 DCLRE1A ESR1 EXT2 FMO5 GXYLT1 HERPUD2 IFNA21 INPP5E KCNS1 KRI1 LILRA2 LSM6 MAMDC2 ME1 MRTO4 NMRAL1 NRAP NSUN4 NUP35 PEBP1 PLA2G7 POLN RGS6 S100A13 SAAL1 TIPE3 TMEM196 TOGARAM1 TPD52L2 TUBA1C WFDC2 ZNF407 ZNF615

Column: 41398_2024_3044_MOESM1_ESM.pdf-11-SLC25A51P1
Genes (41): ABCA5 ADCY4 AMPH ARHGAP15 ARL6 ASTN1 C3orf80 CALHM2 COX7B2 CSNK2A3 DLGAP1 DNAH7 GSX2 HACE1 HSF4 KLHL36 LRRC53 MAPK4 MMUT MNS1 MTHFD1 MYRFL NCAM2 OR9I1 OSBPL3 PBOV1 POP1 RND3 RNF148 SH2D3C SSTR1 STAR SULF1 TBX18 TLR4 TMEM117 TRAM1L1 TRIM33 TRPM6 TUFT1 UBE3A

Column: 41398_2024_3044_MOESM1_ESM.pdf-11-MDGA2
Genes (57): ACTL8 ADAD1 ANKS1B APOM ATP2B2 BCL2L12 CAAP1 CDKN1C CPSF6 CWC22 CX3CL1 DCDC2 DHFR DNAJC5 DND1 DUSP19 ECM1 EGR1 FADS3 FAM124B FAM171A1 FRZB GNG7 H3-3B HLA-F KCNK9 KLHL41 LARS1 MRPL33 MYO1C NAPA NKAIN2 NSUN2 OCIAD1 PCDHB16 PLAC8L1 PLPP6 PRSS35 QTRT1 RCBTB1 RGS12 RPL13 SEMA3G SETD6 SGTA SLC17A2 SLC44A2 SMAD3 SORT1 SP8 SPATA2L SPIRE2 STK17B TFB1M ZDHHC6 ZHX3 ZNF14

Column: 41398_2024_3044_MOESM1_ESM.pdf-11-CDCP1
Genes (43): AREL1 ASAP2 ASXL1 C1orf52 C4B CAPN11 CD4 CRIP3 CYB5D1 DGKA DIO2 DNAJB5 ECHDC2 FKBP5 FRZB GPR55 HBA1 INAVA IZUMO1 KAZN KCNIP2 KLHL14 KLHL38 LILRB1 LYZ MAP4 MBNL1 NCF2 PLBD1 RP1 SAA2 SERPINH1 SLC27A3 SLC46A3 SLC7A2 SLFN11 TGFBR3 TMEM121B TMEM176B UNC119B UNG VWA3A ZNF33B

Column: 41398_2024_3044_MOESM1_ESM.pdf-11-DZIP3
Genes (54): ACP7 ACTR2 ADGRA2 ADHFE1 ANKS4B ATOH7 C11orf65 C1orf115 C3orf18 C3orf52 CACNA1E CBY1 CRB1 DEPDC5 DHRS11 DMAP1 DPP4 EFCAB5 EIF4E3 FAM167A FLYWCH1 FRMPD2 GNPTAB LAMC2 NDUFAF1 NDUFS5 NEK10 NMT1 NTN4 NUBP2 NUDT13 PCDHA6 PCP4L1 PHETA2 PHLPP2 PIGS PIP5KL1 PLS1 PNN PVR RET SEMA4D SMPD2 SRPK1 SUCLG2 THOP1 TMEM54 TMTC3 TOP1MT TSPAN14 TUBA1B TXNDC16 UTP18 XRCC5

Column: 41398_2024_3044_MOESM1_ESM.pdf-12-CX3CL1
Genes (37): ACVR1 ANKRD63 ARHGAP42 ATP12A ATP13A2 BBOX1 BMPER CACNB4 CALCRL CEP152 CHAC1 CHST1 CLINT1 ENPP2 ESYT3 ETS2 FAR2 HDHD3 LMO3 MGAT4C NEK10 NOL3 NR3C2 PPP2R3A RAPGEF5 RPS6KC1 SLC22A16 SLITRK3 SOWAHB STAT1 SYT1 TAS2R1 TNS3 TUBA8 USP25 VGLL2 ZEB1

Column: 41398_2024_3044_MOESM1_ESM.pdf-12-GUSB
Genes (57): ANKRD36C ANKRD9 APH1A APOA2 APOL5 B3GLCT BAG4 BEGAIN CACYBP CCDC61 CDSN CUTA DGCR8 DIRAS1 ESRRA FAM20A FHOD3 GRIK2 HHIPL2 IFT57 KCNC3 KCTD9 LEMD2 LSM1 MAU2 MCCC1 MCHR1 MRPS30 MVP NSD3 PLPP5 PRKD3 PRRT2 PTPRT QPCT RAB5A RHOF RIN1 RORB SETD1B SKIC2 SLC38A7 SLC4A10 SLC4A2 SLIT3 SOWAHA SRR TDP2 TMEM248 TMEM42 TMEM87A TNFRSF14 YARS1 ZAP70 ZNF106 ZNF804A ZNHIT3

Column: 41398_2024_3044_MOESM1_ESM.pdf-12-MURC
Genes (40): ADAM28 ASAP1 C3orf62 CCDC85B CD59 CLU CPZ CTDP1 DKK3 DLL3 DOCK8 DTNA ECE2 FGR FJX1 GDPD3 GPC2 GSTA1 HBA2 LAMP5 MAF MKNK1 MKRN2OS MUC2 MYBPC1 NLRP10 NRP2 PDE6D PKIA RNF144B SLC25A43 STK36 TEDC1 TMEM106A TMEM106C TMEM138 TMEM74 TTYH1 UBE2S VSIR

Column: 41398_2024_3044_MOESM1_ESM.pdf-12-PELI2
Genes (54): ADAM10 ATAD1 ATP1B3 AVL9 BACE1 BATF3 BCL2L11 BCO2 C1orf159 C1orf54 CARF CCDC102B CCDC124 CCT6B CD53 CD55 CKMT1B DIAPH3 ESYT2 FAHD1 FMN2 FRAT1 HEMK1 HEXD HOGA1 HPS1 ITGA1 LHPP LRRC34 MPI NPRL3 PCDHGB2 PLSCR1 PNO1 PPA2 PPIL4 PSMA4 PTGR1 QPCT RNF32 RNF4 RPL13 SNAPC4 SNCA SPTBN4 SSR3 SYNE2 TCP1 TIMM22 TMEM81 TRPV1 TUBGCP3 USP10 WDR76

Column: 41398_2024_3044_MOESM1_ESM.pdf-13-FAM201B
Genes (49): ACTC1 ADAM2 ALG5 B3GNT7 CABLES1 CCDC34 CST3 DCHS2 DCN DNAH9 DNAJC6 DPYSL4 ESM1 FAM13C GALNT13 GJD4 GNG10 GZMB HHLA2 IGFBP5 ITGB1 ITPRID2 LRFN5 LRRC4C MTUS2 NIBAN2 NOL4 OXNAD1 PLXNC1 PRC1 PTK2B RAD21L1 RALGAPA2 RARS1 RGMA RIPOR1 RNASEH2B RNF103-CHMP3 SETD3 SHC3 SLC29A1 SNAP25 SPMIP6 ST8SIA4 TBC1D10A THSD7B TTC39C XCL1 ZNG1B

Column: 41398_2024_3044_MOESM1_ESM.pdf-13-ITPR3
Genes (56): ALCAM ARL11 AS3MT BAD BBX BLOC1S5 C1orf185 CFAP90 CIP2A CRIP3 DNAJC4 DRG1 FAR2 FMNL2 GABRA4 GAPDH GPR83 HSD11B2 KLHL32 KPTN LRRC36 LRRC3C LYVE1 MAZ MCTP1 MLEC MLLT10 MVB12B NAT8 NDRG3 NOL4 OR2J3 PDE3B PGAP3 PGPEP1 PPP1R18 PRXL2B PSMA5 PSMD3 REPIN1 RPTOR RUNDC3B SIK2 SLC4A8 SYN2 SYNGAP1 TLE1 TOPAZ1 TPPP3 TSPYL4 TWF2 UBAP2L WSCD1 ZAR1 ZNF276 ZNF516

Column: 41398_2024_3044_MOESM1_ESM.pdf-13-RP11-383C5_4
Genes (35): AANAT AIRE ALDH3A2 ANKZF1 ARHGAP30 ARHGAP42 CD300C DCUN1D5 EDA2R EYA3 FBLN2 GIMAP6 GNA11 HPGDS INSRR JAK3 KCNF1 LCP2 MAP3K4 MAPK3 MMD2 NOG PPM1M ROS1 S100A9 SDHAF1 SGTA STAT5B TFAP4 TGFBR2 TNFRSF11B TNFSF8 TPD52L1 WDFY4 ZNF778

Column: 41398_2024_3044_MOESM1_ESM.pdf-13-ZNF839
Genes (57): ADA2 AFDN AGRN ANXA5 ATP2A2 CCDC93 CDC16 CEPT1 CPT1B CRLF3 CWC27 D2HGDH DDX59 DNAH11 EEF1AKMT2 FANCA FANCL GALNT6 GSTZ1 ING5 JPH3 KIAA0040 KLB LRRK2 LRTM3 MCOLN3 MEIS1 NDUFAF8 NUSAP1 PCNT POLDIP3 PPP3CC RAB29 RRP8 SH3YL1 SHF SHOC1 SLC25A41 SNTG1 STOX1 STXBP5 SVIP TDRD5 TMEM63A TNS2 TP53I13 TUBA1A USP45 WDR11 ZFAND1 ZNF233 ZNF396 ZNF503 ZNF567 ZNF609 ZNF79 ZSWIM5

Column: 41398_2024_3044_MOESM1_ESM.pdf-14-ANKRD30A
Genes (44): ANKEF1 ARRDC1 ATP7B C12orf71 C6orf62 CAMKK1 DOK4 DOK6 ETV1 EYA4 F11R FLRT2 FOXN3 GJD2 GLIS3 GNPDA2 GNPTAB HAUS1 IFNK KCNA4 KCNC2 MAP3K7 MICU2 NKAIN3 NQO2 NXPE3 PDGFC PPFIA2 PTGER4 PXDN RNF150 ROCK1 RUBCNL SEMA3C SEMA4B SMIM43 STRIT1 TERF1 THUMPD3 TMEM200A TSHZ1 TUBA4A UBE3D ZDHHC7

Column: 41398_2024_3044_MOESM1_ESM.pdf-14-PPARGC1B
Genes (57): A3GALT2 AHSA1 ATAT1 ATP2A2 ATP6V0B ATXN1 BLK BTN3A1 C12orf43 C15orf61 CCDC91 CCT2 CDC123 CHTF8 CIAO1 CLDN20 CPS1 CPT2 DLGAP2 DLGAP3 EIF5B EPM2AIP1 FRYL GDF15 GNAS HFE HOXA6 KLC1 KLHL23 LILRB1 LRRC4B MARS2 MIA3 MLN MYO18A NBN NCOR2 NR1I3 OTUD7A PABPC4 PBX4 RALGAPA1 RUNX1T1 SERGEF SLC35E2B SPPL3 SPSB2 ST13 TP53INP2 TRIM28 TTC34 VAMP4 ZFYVE19 ZHX1-C8orf76 ZNF117 ZNF584 ZSCAN30

Column: 41398_2024_3044_MOESM1_ESM.pdf-14-SQLE
Genes (41): ADCYAP1R1 AIDA AIM2 BLTP3A CACNG4 CCDC27 CDK10 CIITA CREBL2 DDX56 ENDOU GDE1 GLP2R GPCPD1 GPSM3 HMBOX1 HYPK IGSF6 ITGAL LANCL3 MAP3K8 MRPS17 MUC19 NEK9 NFATC2 NOC4L OLIG1 PCDH10 PCID2 PDYN PLA1A PLPPR1 PRR5 SEMA5A SLC15A3 SMURF1 TFDP1 TLDC2 USP32 ZMYND8 ZNF326

Column: 41398_2024_3044_MOESM1_ESM.pdf-14-KREMEN1
Genes (56): ABHD15 ACE ADAM15 ARFRP1 ATP13A2 BBS9 CCDC112 CEBPZ CENPQ CFAP68 CLTCL1 CPT1C CTU2 CYP51A1 DNAH10 DNAJA4 EFHB FBXW12 GREM2 IRAG1 ITGA9 JRK KIF12 MRPS22 MTFMT NIT2 NPM3 PDE1B PINK1 PLA2G12A PNPO POLDIP2 PPIL6 PRELID2 PRELID3B RSBN1 S100A16 SH3D19 SHPK SLC9A8 SPPL3 TAF4B TCP10L TDP2 TET1 TMC1 TRAPPC4 TTC9C VWA5A ZNF382 ZNF460 ZNF593 ZNF649 ZNF726 ZNF736 ZNF93

Column: 41398_2024_3044_MOESM1_ESM.pdf-15-SGMS1
Genes (44): ABI3BP ADAMTS1 ADGRL4 ALG10B ANK2 ANO6 ARSJ ASCC3 BASP1 BCAT1 CADM3 CARNMT1 CCNG1 CORO1A CTTNBP2 DHRS2 DNAL4 DSC3 FERMT2 FSTL5 GABRA5 GCHFR GRIK2 HCN1 INSC JPH4 KIAA0408 NRGN PAK1 PLCB4 PPP2R5E PRKG1 PTPRG RCCD1 RPAP3 SCAF4 SETMAR SLC26A7 SMPDL3A ST8SIA3 STATH TEX15 TUB VSTM5

Column: 41398_2024_3044_MOESM1_ESM.pdf-15-BBS1
Genes (57): ADAMTSL3 ALDOA ANP32B AP1M2 ATP9A ATXN7 CACNA1D CACUL1 CCZ1 CHP2 CLC CNOT1 COMMD6 DYNLRB1 FOXO6 GGNBP2 GPSM1 HCAR3 HSD11B1 ITPRIPL1 JMJD6 KLK7 LAYN LGALS14 LUC7L3 MAPK10 MISO1 MUC21 MUC22 MYBPHL NPAS3 NRCAM NTS NUDT18 OGDH PCDHAC2 PCNT PHF3 POLR2H POU2F2 PRAG1 PTK7 RIMKLA RWDD3 SCAMP1 SEC11C SPEF1 SPG7 TCF4 TENM2 TMEM151A TPM3 TRIM63 TSPAN3 VAX1 ZNF512B ZSCAN23

Column: 41398_2024_3044_MOESM1_ESM.pdf-15-GAS2L3
Genes (43): ABHD17A ABL2 APC B3GNT7 BOD1L1 C2orf15 C2orf42 CACNG5 CALCOCO1 CATSPERB CFAP47 CILP CKLF CNOT6 COL22A1 CXCL5 EIF5B FAM53A FBXO40 GGA2 KHDRBS1 MARF1 MROH6 MTURN NKAIN1 NKIRAS2 PCBD1 PTPN11 RASAL1 RGS1 RPS27L SLC2A8 SMPD3 STARD8 TAF8 TECTA TMCO6 TMEM198 TSEN2 WSB2 ZNF467 ZNF692 ZNF699

Column: 41398_2024_3044_MOESM1_ESM.pdf-15-GPR146
Genes (55): ACAA2 AGMO AMY2B ANKRD31 CCDC88C CHRM5 CTNS CYP2C8 DALRD3 DDX55 DGCR8 E2F6 FDPS GLCE GOLPH3L GTF2H1 IFI27L2 IK ITGB3 LACC1 MAN1B1 MANEAL MAPK11 MUC20 MXD4 NLRP2 NUP85 OXGR1 PAXX PCDHB4 PRMT5 PTPN2 RAPGEF3 RBMS2 RCCD1 RNASEL SDCCAG8 SLC25A23 SLC30A9 SLF1 SP3 SYNJ2 TAMM41 TAS2R46 TESC TIPIN TMEM126B TRIM47 TUBE1 URB1 VIPR2 VRK1 ZNF283 ZNF586 ZNF804B

Column: 41398_2024_3044_MOESM1_ESM.pdf-16-C19orf81
Genes (38): ADCY10 ARHGAP29 C8orf34 CCDC80 CD226 CDS1 CSNK1G3 CYRIA ELOVL6 FAM81A FHOD1 GPR83 GTF2A2 HFM1 HS3ST5 IGSF10 INMT LANCL2 LMBRD1 LRRCC1 MANSC1 MBP MSANTD4 NECAB2 PPIL2 PPP1R9A RARB RARRES1 RASGEF1B SHC4 SLC24A2 SPATS2L TAF1L TBPL1 TLR5 TMEM35A VOPP1 VWC2

Column: 41398_2024_3044_MOESM1_ESM.pdf-16-NDST3
Genes (57): ALG3 ANK2 ARHGEF25 BAHD1 BMPR1B BTN2A2 C2orf69 CALCA CAMTA1 CCDC88B CHMP2A CRACDL CRK CROCC DHRS11 DIP2A DZIP3 GARIN5A GIPC2 GRIK5 ITCH LRRC10 MAMDC4 MC1R MIB2 MMP21 MRPL13 OLFM2 PAG1 PCBP3 PIGU PPP2R2B PRDX5 PRMT1 PRMT7 PTPMT1 RAB29 RBM11 RBM27 RBM4B RING1 SAXO2 SERHL2 SFPQ SLC10A7 SLC16A14 SLC17A4 SLC22A12 SSR1 TBR1 TMEM178B TOX TPI1 TSPAN10 ZNF253 ZNF396 ZNF664

Column: 41398_2024_3044_MOESM1_ESM.pdf-16-RP11-359E10_1
Genes (35): ADORA1 ARC ARHGAP9 ARL4A ARRB2 AVPR1A BCHE CCDC3 CD40 CFAP44 CXCL11 DBP DMRTA2 DRC3 EFNA2 F13A1 HEATR4 IFITM2 KDF1 LILRA2 LILRB4 MYH14 NKAIN2 OSBPL5 SEC31B SERPING1 SLC16A2 SLC19A3 TGFBR1 TNRC6B TRIB2 TYMP USP12 ZBTB40 ZC3H12D

Column: 41398_2024_3044_MOESM1_ESM.pdf-16-MOV10L1
Genes (49): ABCC11 ACAD9 ACTR5 ADCK1 ATP6V1C2 CCDC163 CCDC77 CCZ1 CDKL1 CNN2 DHFR2 ERBIN GTF2H5 HYKK INVS METTL2B MPDZ MRGPRF MRPS27 MYO15A NAXD NOXA1 NYNRIN PABPC1L PHLDA3 PLCD1 PLPP5 POLR1A PRPSAP2 PRSS35 RBMS3 RBP7 RIMOC1 SGSM2 SMC2 ST6GALNAC3 SUPT7L TBCEL TICAM2 TIMP4 TMEM232 TPCN2 TPPP3 TULP3 WDR91 WNT10B YIPF5 ZDBF2 ZNF610

Column: 41398_2024_3044_MOESM1_ESM.pdf-17-OR10G3
Genes (13): ADIPOR1 CACNA2D1 CNTN3 FIBIN GCAT LPIN3 LRRC70 PLG REM2 SLC44A1 SPTSSA TMEM43 ZNF33B

Column: 41398_2024_3044_MOESM1_ESM.pdf-17-TRIM42
Genes (16): AIF1 CX3CR1 DDAH2 HCAR2 MEP1B MTBP PHC2 PPP4R2 PTPRJ RBM24 SLC66A2 SMARCAL1 TSPAN2 TUBGCP5 TYW5 VIPAS39

Column: 41398_2024_3044_MOESM1_ESM.pdf-17-snoU13
Genes (11): AMOTL1 APBB1IP EMP3 GNLY HBB IZUMO4 MAN2C1 NLRP6 PLAAT4 RP1L1 SDK2

Column: 41398_2024_3044_MOESM1_ESM.pdf-17-SUPT5H
Genes (15): ADRA1D ATP5PB CAND1 CFAP70 DDX17 ECI2 FAAH IL33 IPO9 MMP24 NME2 PNMA8B RMI1 TNFRSF25 ZBTB1

Column: 41398_2024_3044_MOESM1_ESM.pdf-19-EDIL3
Genes (51): AKR1C2 ANKRD6 BGN CACNA2D3 CCDC141 CCDC186 CSMD1 EMCN EOGT EPAS1 GABRG1 GNPTAB GRIN2A GRP HERC6 HMGCLL1 ICA1 JAZF1 KCNJ2 KCNV1 KDR KIFAP3 KITLG KLHL1 KLHL36 MAGEE1 NEK10 PDGFA PSD2 RBMS3 RGS5 RIT2 RNF150 RUFY3 RYR2 SCN4B SHISA9 SLC35F2 SLC39A8 SLC44A1 SLFN5 SORCS3 SPTSSA SYT4 TEK TFPI TRPM3 UEVLD VAMP5 VSTM2A ZBTB18

Column: 41398_2024_3044_MOESM1_ESM.pdf-20-SNRPGP14
Genes (12): CETN2 DISC1 GOLM2 INMT SAP30L SLC19A3 SLC35D1 SLC9A6 THBD TLN2 TMEM64 ZBTB4

Column: 41398_2024_3044_MOESM1_ESM.pdf-21-TMEM151A
Genes (55): ABCC10 ADAMTSL3 AKR1C2 APH1A ARRDC1 BAIAP2 CPA6 DALRD3 DNAJC5 ESS2 FADS3 FAM131A FAM174B FNDC5 GPN2 KBTBD4 LRRC2 LZTR1 MAGED4B MARK2 MMD MOB2 MOGS NWD2 PCDHA11 PCDHA3 PCDHA4 PCDHAC1 PCLO PDE2A PGBD1 PNPLA6 POU2F2 PPP1R13B QSOX1 RIMKLA RIMS3 SIRT4 SLC25A44 SLC35E4 SLC4A10 SPINT2 SRF SSNA1 SST ST8SIA5 SYN2 TMCC2 TTBK2 XKR4 ZBTB8B ZDHHC5 ZFYVE27 ZNF365 ZRSR2

Column: 41398_2024_3044_MOESM1_ESM.pdf-22-RP11-361F15_2
Genes (14): ARHGEF28 ARHGEF33 ERICH3 GNPTAB HENMT1 LHFPL6 PIP4K2C PLEKHA2 RABEP1 TTC9 WASHC2A XPNPEP3 ZNF549 ZNRD2

Column: 41398_2024_3044_MOESM1_ESM.pdf-23-ICAM1
Genes (52): ADAM28 ADRB2 ARHGAP25 BLNK C3AR1 CD14 CD36 CD37 CD83 CDKN1A CH25H CYBA DHRS9 DUSP2 ELF1 GGTA1 GIMAP4 GPR34 GSN HAVCR2 HCLS1 IL10RA IL18 IL1A IPCEF1 KLF4 LAIR1 LAT2 LCP2 LGMN LILRB4 LPAR6 MERTK MKNK1 MSR1 NABP1 NFKBID NFKBIZ NINJ1 NPL PARVG PTAFR RNASE6 S100A11 SELPLG SFMBT2 SLC9A9 TAGAP TLR1 TNFRSF1B VAMP8 XAF1

Column: 41398_2024_3044_MOESM1_ESM.pdf-24-MAP7D2
Genes (12): ABCC5 ACAP2 CSNK1D EOGT GLUD2 KCNE4 MFSD11 NAV3 OMD ORMDL1 PCDHA3 TMEM164

Column: 41398_2024_3044_MOESM1_ESM.pdf-25-MRGBP
Genes (51): ANKRD27 AP3B2 APLF ARHGEF2 B3GALNT1 CHN1 DALRD3 DCLK3 DNAH10 FBXL12 FKBP1B FOXO3B GATB GREM2 IMPDH1 INPP5K KIFAP3 KLF7 KSR2 MALSU1 MAPK3 METTL23 MOGS MVD NECTIN1 NME9 NPY NTN4 NYNRIN PAXX PBX4 PCDH8 PLEKHG5 PPP5C RAI2 RHEBL1 RIMKLA RNF32 SIRT7 SPG21 THAP3 TNS2 VANGL1 VPS33B WIPF3 ZBTB18 ZMIZ2 ZNF471 ZNF615 ZNF805 ZSCAN2

Column: 41398_2024_3044_MOESM1_ESM.pdf-26-DCLRE1A
Genes (13): ARHGEF18 CALB2 CAPN5 CNTN4 CYRIB DPY30 FZR1 LYPLA2 MKRN1 SLC25A27 SNX11 SPMIP5 TMEM65
